Paper: PMC9481565
Gene lists read by software from the paper's tables and supplementary files (Rummagene). Names were converted to human gene symbols, whatever the organism studied; row order is not kept.

Column: 41467_2022_32885_MOESM5_ESM.xlsx-Sheet1-Unnamed_3
Caption: same covariates as in the GATE application. GATE identified 18 loci (11 for IHD, **2**)  Supplementary Data 2
Genes (10): APP ATP9B CNTNAP2 DDX60 ELL FOXL2 HHIPL1 SCARB1 SWAP70 UNC5C

Column: 41467_2022_32885_MOESM4_ESM.xlsx-Sheet1-Unnamed_3
Caption: using four phenotypes with different censoring rates as exemplars: ischemic heart disease (IHD: PheCode 4**1**)  Supplementary Data 1
Genes (65): ABCG8 ADAM29 ADAMTS7 AFAP1 AIF1 APOE APP ARHGAP26 ARHGAP42 ARHGEF12 ATP9B ATXN2 BCAS3 CADM2 CDH13 CDYL2 CELSR2 CHST9 CNTNAP2 COL4A1 CSMD1 DDX60 EBF1 ELL FES FGFR2 FOXL2 FTO GAS7 GUCY1A1 HERC2 HHIPL1 HNF1A ILRUN JCAD LAPTM4B LPA LSP1 MAT2A MCUB MIA3 MRTFA MYOC NEK10 NOS3 NR1H3 NRIP1 PCSK9 PHACTR1 PHB1 PITPNB PLPP3 RAD51B SCARB1 SMARCA4 SMG6 STAG1 SWAP70 TENT5A THSD7A TMCO1 UNC5C ZMIZ1 ZNF365 ZNRF3
